Paper: PMC8181425
Source: Rummagene, which extracts columns of genes from supplementary tables. Genes are given as human symbols even where the study used another organism, and not in the table's order.

Column: Table_1.xlsx-Sheet1-DAG_Drug_target; fimmu-12-669400.nxml--DAG_Drug_target
Caption: Click here for additional data file
Genes (21): P4HB PSMB9 ITGAL PSMD7 ITGB2 TYK2 IL1B CD86 PTGS2 PSMB8 IL6R CXCR4 BCL2 DNMT3A IL4R NR3C1 IL17RA CSF2RA JAK2 HDAC7 ALOX5
